Paper: PMC3728971
Gene lists read by software from the paper's tables and supplementary files (Rummagene). Names were converted to human gene symbols, whatever the organism studied; row order is not kept.

Column: ece30003-2362.pdf-1-Unnamed_1; ece30003-2362.nxml--Code
Caption: (A) Area of study and populations (identified with alpha-numeric codes; Table **1**)  Geographical and run timing information of the samplesAlA2A3BlB2B3CIC2C3C4C5C6C7DlD2ElE2E3FlF2F3F4F5F6F7F8GlG2G3H1H2H3H4H5H6
Genes (19): ATP5PF, BAG6, C2, C3, C4A, C5, C6, C7, DIO2, F2, F3, F5, F7, F8, HMX1, NDUFB6, PLEKHM1, RLN2, TBCEL
